Gene lists read by software from the paper's tables and supplementary files (Rummagene). Names were converted to human gene symbols, whatever the organism studied; row order is not kept.

Genes (35): B2M, BNIP3, BNIP3L, CALCOCO2, CDH15, COX4I1, DDIT4, DNM1L, FIS1, FUNDC1, GABARAPL1, GLUL, IGF1, KLF15, MFN1, MT-CO2, MYH1, MYH2, MYH7, MYMK, NFKBIA, OPA1, OPTN, PINK1, PPARGC1A, PPARGC1B, PPIA, PPRC1, PRKN, RPLP0, SLC2A1, SLC2A4, SOD2, TFAM, TRIM63
Column: JCSM-10-311-s001.docx-0-Target
Caption: and metabolism were determined by RT–qPCR and western blotting, respectively. Details are provided in **Supporting Information**  Table S1. Compositions of network‐constrained clusters of molecular rehabilitation responses. Table S2. Component loadings of markers on each process Table S3. Rehabilitation responses per cluster, process scores Table S4. Rehabilitation responses per cluster, molecular markers Table S5. Medication use  Click here for additional data file

Genes (49): B2M, BECN1, BNIP3, BNIP3L, CALCOCO2, CCND1, CDH15, COX4I1, DDIT4, DNM1L, FBXO21, FBXO30, FBXO32, FIS1, FOXO1, FOXO3, FUNDC1, GABARAPL1, GLUL, IGF1, KLF15, MAP1LC3B, MFN1, MSTN, MYF5, MYH1, MYH2, MYH7, MYMK, MYOD1, MYOG, NFKBIA, OPA1, OPTN, PAX7, PCNA, PINK1, PPARGC1A, PPARGC1B, PPIA, PPRC1, PRKN, RPLP0, SLC2A1, SLC2A4, SQSTM1, TFAM, TRIM63, ULK1
Column: JCSM-10-311-s001.docx-0-Source

Genes (9): BECN1, BNIP3, BNIP3L, CALCOCO2, GABARAPL1, MAP1LC3B, OPTN, SQSTM1, ULK1
Column: JCSM-10-311-s001.docx-2-Markers_in_process

Genes (17): ATP5F1A, CDH15, DNM1L, FUNDC1, IGF1, IRS1, MSTN, MT-CO1, MYF5, MYMK, MYOD1, MYOG, NDUFB8, PRKN, SDHB, TOMM20, UQCRC2
Column: JCSM-10-311-s001.docx-4-Markers_in_process

Genes (9): FBXO21, FBXO30, FBXO32, FOXO1, FOXO3, GLUL, KLF15, NFKBIA, TRIM63
Column: JCSM-10-311-s001.docx-5-Markers_in_process

Genes (17): COX4I1, DNM1L, FIS1, FUNDC1, MFN1, MT-CO2, MYH1, MYH2, MYH7, OPA1, PINK1, PPARGC1A, PPARGC1B, PPRC1, PRKN, SOD2, TFAM
Column: JCSM-10-311-s001.docx-6-Markers_in_process

Genes (21): AKT1, BECN1, BNIP3, BNIP3L, CALCOCO2, CCND1, DDIT4, EIF4EBP1, GABARAPL1, GSK3B, MAP1LC3B, MTOR, OPTN, PAX7, PCNA, RPS6, SLC2A1, SLC2A4, SQSTM1, TBC1D1, ULK1
Column: JCSM-10-311-s001.docx-7-Name; JCSM-10-311-s001.docx-10-Name

Genes (40): ATP5F1A, CDH15, COX4I1, DNM1L, FBXO21, FBXO30, FBXO32, FIS1, FOXO1, FOXO3, FUNDC1, GLUL, IGF1, IRS1, KLF15, MFN1, MSTN, MT-CO1, MT-CO2, MYF5, MYH1, MYH2, MYH7, MYMK, MYOD1, MYOG, NDUFB8, NFKBIA, OPA1, PINK1, PPARGC1A, PPARGC1B, PPRC1, PRKN, SDHB, SOD2, TFAM, TOMM20, TRIM63, UQCRC2
Column: JCSM-10-311-s001.docx-8-Name; JCSM-10-311-s001.docx-11-Name

Paper: PMC6463471
